Paper: PMC9362874
Gene lists read by software from the paper's tables and supplementary files (Rummagene). Names were converted to human gene symbols, whatever the organism studied; row order is not kept.

Column: bls-4-65-s003.xlsx-Supplemental_Table_2-Supplemental_Table_2_Differentially_activated_TFs_of_malignant_C2_and_normal_C3_in_AML707B
Caption: Supplemental Digital Content
Genes (90): BATF3, BCL11A, BHLHE40, CEBPE, CREB3, CREB3L4, E2F5, EN1, EP300, ERF, ERG, ESRRA, ETV1, FOSB, FOSL2, FOXD2, FOXN2, GABPB1, GATA1, GATA2, HES2, HES6, HINFP, HIVEP2, HOXA9, HOXB2, HSF4, IRF5, IRF9, IRX3, JUND, KLF10, KLF15, MAFB, MAFG, MAZ, MBD1, MEF2B, MEF2C, MXD1, MYCN, NEUROD2, NFATC2, NFIL3, NKX2-3, NR1I2, NR2C2, NR5A2, ONECUT2, PAX8, PHF8, PKNOX1, PML, POLR2A, POU2F1, PPARA, RARB, RORC, RUNX3, SAP30, SHOX, SMAD5, SNAI1, SNAI3, SOX4, SOX6, SPI1, STAT5B, STAT6, TBP, TCF12, TCF7, TEF, TFCP2L1, THAP11, TP73, TRPS1, WT1, ZBTB17, ZFHX2, ZNF14, ZNF282, ZNF341, ZNF384, ZNF467, ZNF557, ZNF71, ZNF726, ZNF780B, ZNF8
